Paper: PMC11217446 (part 2 of 6)
Gene lists read by software from the paper's tables and supplementary files (Rummagene). Names were converted to human gene symbols, whatever the organism studied; row order is not kept.

Column: 41467_2024_49673_MOESM3_ESM.xlsx-ΔTP53_OR_-2_vs_sgAAVS1-Symbol
Genes (925): ATOSA, CCNG2, ASIC3, MICAL1, CDC20, WDR76, NR4A1, FN3K, RNF26, LTK, TCP1, DUSP1, PRPS1, POGLUT3, TNS2, CLEC18B, BORA, DRAXIN, KIF20B, GGT7, NLGN3, PSME3, ZNF224, RPS27L, NTF3, TMEM44, FGF17, NKPD1, CENPN, SCNN1D, CAPS, C1QTNF6, ORC1, HSP90AA1, TOP2A, KIF2A, CCSAP, BARD1, IL11RA, LRG1, FOXP1, SHFL, CEACAM19, SENP1, KBTBD8, JUN, IGSF9, MT-CO1, ESPL1, IARS1, MEX3A, PPM1N, NR4A2, TMEM266, DGKG, DHRS11, CCDC74B, WDR43, CDC25A, PPARGC1B, CENPO, POLA2, DDN, SLC16A5, MACIR, HDAC9, HTR1D, RNF43, ID3, DSCC1, PTCH2, CDKN1A, WDHD1, CYTH2, REC8, TMEM74B, PLAC9, PLA2G6, DNMT1, POPDC3, DDX46, COL4A3, BUB1, FIRRM, MANEAL, POLD3, MCM6, TPX2, UBE2T, LMBR1L, NCAPG2, ID2, NADSYN1, ANK1, URB2, RPA3, PRKCG, ZWINT, TOR3A, KIF2C, GIPR, THAP10, SH3TC1, CENPH, TUBB3, SOX4, GFY, SLC25A11, ZBED2, BAIAP2L2, REM2, ADAM32, IFITM1, INSL3, FKBP4, SULT2B1, CWF19L2, BRCA2, SGO1, GPR68, ZFP36, BFSP1, NEK2, CITED4, H3C6, MCRIP1, PBK, AJM1, CRPPA, COL6A1, PBX1, SYTL1, TUBA1C, GSDMB, ABTB1, GINS2, SEC14L5, SUV39H1, ZP3, NEIL3, YJEFN3, ANKRD24, CACNA1A, ADM5, LRR1, RGS6, PLEKHA4, SKA3, PHF19, MAML3, DMBX1, DBF4, DNAJC5G, NPHP3, HOXA3, CA2, KIF14, B4GALNT1, DCLRE1A, CACYBP, TP53I3, ORC6, PSMC1, UPP1, SSRP1, KIF11, MYO15B, EIF2S1, MIS18A, KIF5B, GPSM2, KCNB1, COL17A1, EPS8L2, MAPK15, SEMA6C, SYNRG, TACC3, CDK1, FER1L5, KDM7A, TP53, ATOH8, DIAPH3, MEGF6, CDCA2, APOBEC3G, MFNG, PLK1, CHAF1A, ABCB10, CDKN2C, MYO15A, PIMREG, DHRS13, SAMD11, BTN3A3, HSD17B1, GLRX3, KLHL31, BTBD19, F10, IQCN, CD300A, DLGAP5, LIN7B, RALGDS, SMC4, HJURP, OVGP1, IFIT2, USP37, MED20, MSH2, FCGBP, SARDH, GMPPB, TMPRSS4, SAT1, FERRY3, PNPLA7, MED22, SPAG5, PRELID1, SLC26A1, FAM151A, SPAG4, TFDP2, NR2F1, ZW10, IRAK1, ZNF276, S100A4, GOLGA8A, CBLC, KDM5B, SLC6A13, ZFHX2, LGALS9, EIF5, CHN1, MTMR6, LRRC59, TPBG, ARMH1, ACACA, HID1, NOXA1, SLIRP, MIS18BP1, FANCG, PUM3, CRACDL, RORC, FIGNL1, APOBEC3H, SLC44A5, NAV2, PLIN4, FGF2, PDIA4, MECOM, CDCA5, NECTIN4, SMIM10L2A, DES, RASA4, CCER2, KLRC4-KLRK1, VRK1, CALU, GRIN2C, NUP153, USP1, TRAIP, DNAAF1, MSTN, ABCA1, CCT5, SERPING1, CDKN1C, SASS6, RFC3, PIK3IP1, GALNT18, NMU, HASPIN, C22orf23, FAM229A, LRP1, TMEM132B, PSMD1, KIF12, CFAP410, NFATC3, PGP, JADE1, CENPK, WDR62, GLDN, ADAMTS13, CLDN3, ANKK1, HYAL1, RRM1, EMG1, IPO11, BRIP1, BTG2, EIF1AY, SLC16A14, RCAN2, NCEH1, GPR153, OXCT1, TCP11L2, GPN3, BDH2, GPD2, FOSB, ERN2, IL18, TEKT3, H2BC5, LEMD1, MCM8, CARNS1, TMEM178A, MXD4, TBX2, DEPDC1B, SPMIP1, MKI67, POLR3G, CCDC146, CENPI, NPAS1, TFRC, STXBP5L, BMF, RAD54L, MT-CYB, ESCO2, CCNB1, ID4, C9orf50, ARMC12, ZDHHC11, TUBB2A, YTHDC1, HK2, PCSK4, PBXIP1, PAQR6, GPATCH11, DUOX1, MELK, STAG3, RSPO4, CTSK, CENPM, ARTN, SELENOP, MCM3, YPEL5, FBXL20, CEACAM1, SPDL1, RNASEH1, POLR3K, PARPBP, GPATCH4, NUDCD1, FNDC11, DDX21, ODAD1, DDB2, SNCG, IDUA, FBXO32, TSPAN1, PRKDC, COL1A1, DENND6B, ACAT2, B3GALNT1, AMH, MCM4, C3, TAF5, ATG9B, SULT1C2, MAP3K8, GDF15, SMC1A, DEPTOR, NAA15, CDA, YPEL1, RFC5, SATB1, RACGAP1, ADAMTS10, CREBRF, TUBA4A, SLC29A4, PRIM1, PTAFR, S100A5, SESN1, HAUS6, FEN1, C18orf54, CENPA, HAT1, SRBD1, CCNA2, UNC5CL, CEP128, RAD51C, HMMR, CENPP, PHLDA3, PRDM1, EGR2, APOBEC3B, ECT2, BUB1B, DSN1, YPEL2, PRR11, COL4A5, ABCC3, FAM117B, AFAP1L1, BCAM, RUNDC3A, HSF4, CLSTN3, ATAD2, PRF1, MROH7, MYOM1, DOC2A, ZNF251, C5AR1, RUMY4, GINS1, KPNA2, RAB17, MYBL2, CEMIP, APBB3, TBX18, APOD, QRICH2, PLXDC1, ALDH1A2, POLA1, CKAP2L, TNNC1, AOC1, HSH2D, SLC29A1, RAPSN, HAPLN2, PAQR8, FABP6, PELO, KIF18B, MAN1A1, SNRNP40, HES1, GPRC5C, RAPGEF4, WDR4, ANP32E, ASPM, KIF15, TIMM17A, MMP14, TRIP13, STING1, COBLL1, IGFBP3, NLRP6, LRMDA, BICDL2, CORIN, FBXO5, PDCD4, MAD2L1, CCT4, PTCHD4, MUC19, BAIAP3, GAL3ST4, PCGF6, LIPH, TTC21A, MIMS2, BCL2, REEP1, E2F7, ACSL5, RAD18, PNRC1, TLE6, SYNPO, NT5E, IFT140, LASP1NB, VRK2, SHCBP1, ALDOC, CFAP57, SHC3, ALPK3, CSE1L, PRAM1, PKMYT1, CDC6, CIP2A, STIL, MCM10, PEG10, ABCC2, SLC25A15, PSPN, HSPH1, ALYREF, MINDY1, CHRNA10, GDPGP1, UGT8, HEXD, RASIP1, NIBAN1, H4C9, EPS8L3, SPC24, CALCOCO1, CKAP2, TMEM150A, LYG1, MYBL1, MMRN2, SCX, PDIA6, TNNT2, ACAP1, EPDR1, IRF7, NOP53, LMNB2, E2F2, SPACA6, CTPS1, NFKBIA, ACTA2, SACK1D, RUMY1, UTP20, ZBTB3, USP31, TECTA, ZWILCH, TNFRSF25, PLK4, RRM2, BATF2, SPOCD1, SMIM14, SLC2A3, TICRR, JUNB, MC1R, DDX18, PDZD7, AFG2A, ITGB4, ERMARD, RAB40B, SYT5, NOCT, EGR3, OBSCN, DEPP1, PROM2, HSD11B1L, BRCA1, FOLR1, GARIN5A, NTN5, EXO1, TUBGCP3, CUTA, ASS1, TNFSF4, ANGPT2, RGL3, TMEM91, MT-CO2, PPP1R14C, GLIS3, CLIC3, TRIM54, EEF2KMT, CEP57L1, APOBEC3F, THBS1, ARHGAP19, FANCI, NTNG2, CLSPN, RHBDL1, THBS3, LPXN, NCAPG, SMC2, HOXB5, C1RL, FAT4, SUSD2, PADI3, BBC3, FAM167B, PARP10, GTSE1, WDR77, FBXO44, EPOR, CFAP74, CD70, LMF1, JPH1, MAPT, KRT13, FOXM1, UTP4, ZSWIM4, RAD54B, GPC2, ZNF695, MTFR2, CEP135, ZNF862, NDC1, TTLL3, ANO9, GALNT9, SH3GL3, KIF4A, TSR1, KNL1, ASF1B, CHUK, PCMTD2, RAD51AP1, TCOF1, CEP55, PCMTD1, SPARC, TM7SF2, SGK2, COL27A1, TYMS, TRAPPC6A, NCAPD3, LENG8, TMEM200B, PIGK, MEIS3, FANCD2, ZNF350, TOMM40L, CYP4F2, AVPR2, ELF5, BCL3, TTF2, CALML6, ZNF714, FANCE, TRIM22, TMC6, TJP3, BEST4, CDCA4, RINL, NCAPH, PYROXD2, TRNP1, SGO2, AURKA, NKD2, LRRN4CL, SBSN, SIPA1L2, BIRC5, GABRQ, KCTD21, ALG10, IL6R, TIMM21, AHNAK2, IDH3A, C1QTNF1, LAMA5, EXD3, FRAT2, RRAD, LIN54, SHC2, UBQLN1, VEPH1, ZNF358, CCDC15, HGFAC, CLIC2, ITGAX, GINS4, POLQ, GALNT5, LRP1B, YPEL3, BRSK1, BST2, OLFM2, DCK, SHANK1, ATP2A1, STAT6, MLXIPL, H2AC6, GRID2IP, SMIM11, KNDC1, E2F8, KIF22, TMPRSS13, CCP110, CD37, CEL, RASL10A, MYH7B, CYP4F12, HEG1, COL12A1, PLGLB1, FOS, WDR97, EME1, ABCG2, N4BP2L1, KIAA0319, ETS1, TRAPPC5, ADAMTS14, INPP5D, PGGHG, TMT1A, EPS8L1, PKD1L2, CLIP3, DDIAS, DTL, DMPK, DUSP6, STEAP1, LGALS3, ARSD, CDC7, HMGN2, NAPSA, TNFRSF10C, KLRC2, MT-CO3, DEK, RADX, FBXO2, SEC31B, NFATC4, ACRBP, RMI1, FBLIM1, RUMY2, UHRF1, PRSS27, TMEM238, TNFSF18, LSM3, TUBA1B, BMP4, ALS2CL, NIPA2, CDCA8, WBP1, POC1A, ARHGAP11A, KIF24, SLC1A3, GAL, ATAD3A, GCLM, ULBP2, KLHL24, ADAMTS7, CHAC2, NUP155, COL7A1, MFSD2A, INCENP, MT-ND4, GPER1, SEMA3B, NUP58, EFNA1, RBBP8NL, AQP3, GPR35, TIPIN, BRF2, LRRC75B, TMEM200A, SYT12, NEIL1, PTK6, AKAP17A, INTS3, APOE, PSMD11, ANLN, ACBD4, PHF7, SDC1, GSTM2, GOLGA7B, SLC43A2, TOPBP1, SDF2L1, TTK, STAMBPL1, PLXNB1, GBP2, DTX1, CENPQ, AUNIP, DRD1, CA11, VARS2, COLQ, ODC1, TRIM73, CATSPERG, PROS1, NUDT17, AKR1C3, KIF23, RFC4, DCTPP1, CHAF1B, PSMD2, LAMB2, HYOU1, PSMD7, CCN1, TP53INP1, MPHOSPH9, MTBP, MCMBP, ORAI3, NRP1, PILRA, PLEKHB1, CCDC187, MYO7A, STRC, FANCB, PPP1R1B, PYGM, OIP5, CCNB2, EEA1, ATAD3C, TRHDE, SOCS2, LONRF3, PRSS22, ERCC6L, RB1, CYP4F3, WARS1, ZNF469, ATP8A1, DEGS2, NLRP1, DDIT4L, CARD14, CUBN, ADGRF1, GSTA4, GTF2IRD2B, CHMP1B, CCDC78, RANBP1, RGCC, BCO2, ARRDC3, MUC12, CCDC92, ZDHHC11B, GSTCD, KCND1, ZNF704, GSN, TRPV6, FAM227A, CALHM3, CDKN3, ADGRB1, LYNX1, RFWD3, CDC45, SLC6A16

Column: 41467_2024_49673_MOESM3_ESM.xlsx-ΔCDKN1A_OR_-1_vs_sgAAVS1-Symbol
Genes (667): RCBTB2, SULT1C2, ELK3, PDLIM3, SESN2, NCEH1, FHL2, GPSM2, CEBPG, FANCD2, TRIB3, SRGAP2B, OAS1, RBCK1, STC2, MXD1, CTHRC1, SLC35F3, ANTXR2, PARD6A, DDIT4, TUBA1A, TGFA, F10, RUMY4, SIPA1L3, KNL1, MERTK, DLGAP5, LVRN, CA2, GSDMD, STARD8, SPAG5, PDGFA, ULBP2, BDNF, SH2B3, KLRK1, PSD3, PLEKHA4, NOCT, CHURC1, DKK1, RAB36, LMO7, E2F7, MINDY1, LRRC37A3, INPP5D, WWC2, DMBX1, SDC1, CACNA1G, ANKRD33B, ATF5, ZBTB18, BEST1, UPP1, PLAUR, POLN, GOT1, ZMAT3, PLK3, TUBGCP3, SETMAR, DDIT4L, CHD4, HSPA5, TSPAN19, DDIT3, BHLHE41, SEMA4A, SPRYD4, MXD4, FOXL2NB, CAP2, SNAI2, ICAM5, NBEAL1, OSGEP, PARVA, MAFK, EME2, WFDC2, TMCC2, CIP2A, H3C6, FAM111B, SLC7A11, GADD45A, ERFE, SERPING1, ANXA9, TMC7, INCENP, SPATA20, GPRC5A, AMN1, KNSTRN, UBASH3B, CCNA2, SMAD7, CDKN2D, SLC20A1, DUSP2, CHAC1, FA2H, AHRR, C1QTNF1, B4GALT6, NAALADL2, CLIC3, EZR, EGR2, GDF15, FABP6, ADGRF1, COX15, SEMA6A, CEP97, CDK1, CFAP44, DBP, PJVK, ATOH8, CCSAP, MYD88, EME1, NUF2, KIF4A, ASF1A, FOSL1, LCORL, EFR3B, SYDE2, METTL25, PCK2, TPGS1, PMEPA1, CENPN, LRP1B, BDH2, ZNF224, LONRF2, CEP128, CPA4, CD55, FOXD1, KIF24, ASAP2, ARTN, ZNF350, AARS1, GNG2, SOX4, LOXL1, SLC1A4, MAD2L1, N4BP2L1, ATAD3C, PPP1R26, ADM, ABCC2, SAMD5, AFAP1L1, CEP57L1, CLEC18B, DNER, APOBEC3B, ACVR1C, FOXM1, BANK1, BFSP1, MDGA1, MDM2, ZBED2, TNFAIP3, NEIL3, SCAPER, MYBL1, MAP1A, CYSRT1, FAM110C, SYNE3, HSPA13, DLX1, RYR3, FBN1, RAPH1, TCF7L2, FLNC, AXIN2, ID2, HASPIN, POU2F2, ETV1, SNCG, CLMN, TMEM150A, NCAPG, MEF2D, ASTN2, TRHDE, PRR22, TCP11L1, HOXC9, KLRC4-KLRK1, TPBG, RUMY2, TNS2, IRAG1, AREG, CEP152, CLK4, FBXO48, ATG12, NECTIN4, ALCAM, GMPPB, ANGPT2, SLC7A1, GCLM, ARID5B, ZNF789, GPRC5C, GTPBP2, BORA, SP110, CTXN1, MID2, MMRN2, RUNX1, SMIM29, RAD54L, EMP1, PAQR5, SPRR2D, RREB1, CDC25C, PDE4B, TNNC1, TFDP2, ELF5, MKX, CYP4F11, ZNF117, CKAP2L, CDKN1A, MEF2C, SGMS1, F3, PPP1R14C, PRR11, CEP85L, ZSCAN12, COL17A1, CDC20, MTHFD2, JADE1, FGF2, BUB1B, CENPI, FBXO36, VIPR1, MRPL23, PHF7, IFIT3, PSAT1, RRN3, BHLHE40, LRATD2, GNAL, HJURP, DYNLT4, GJB3, TMT1A, FNDC10, COX6B2, LAMB3, DECR1, IL1RAP, PLAU, TUBE1, AJM1, GPR87, C18orf54, KIF2C, SLIT1, TRPV1, LGR6, AURKA, ARHGAP18, RNF43, VSNL1, ENC1, SORBS1, WNT7A, APOLD1, CEMIP, LURAP1L, PIMREG, SPAG9, AVPR2, ARFGEF3, PLK1, ZNF112, SERTAD2, PAG1, C17orf113, PXN, PIGQ, RNF152, INTS3, SCX, SAMD4A, MGST2, PPM1K, MARF1, SNAPC3, RHOBTB3, ACP7, UBE2S, EFCC1, MEX3A, ITGA3, STK17A, CALU, CYB5B, TUBB3, NIBAN1, ADRB2, KCNG1, EFNA4, CALB2, SACK1D, DUSP4, ZNF132, GPER1, FANCI, UROS, SPNS3, HMGA1, CD33, EDA2R, CXCR4, EPAS1, SERPINF1, STING1, MAST4, S100A4, SIPA1L2, ECT2, CLIP4, TXNRD1, LAMC2, MARCKSL1, DIAPH3, YBX2, CD96, SULF2, PYY, TNFSF18, MKI67, NOG, HRNR, CENPO, ARHGAP19, KIF18B, FOLR1, RNF19B, GRB7, ZFP36L2, ANGPT4, STAT6, NEMP1, SUSD2, ZGRF1, FAM20A, PRKAB2, ARL4C, POC1A, GTF3C6, RGS2, MCM8, YARS1, STK36, REL, APBB2, GATA2, ZC3H6, PBK, TANK, SLC6A20, HOXB5, KIF14, BUB1, SLC6A16, CDCA8, FOXL1, TNFRSF10C, DDIAS, PAM, EPHA2, PIERCE1, ARG2, COL12A1, SLCO4C1, GDI1, C1orf116, NEURL1B, KLF4, RBPMS2, PGBD2, ADAMTS14, CRY1, NDRG1, SHCBP1, SLC16A6, TOP2A, POLH, CKS1B, KLRC2, PTCHD4, ABTB3, ZNF704, CEP55, LYPD5, SSBP3, ELL2, PTPDC1, C5AR1, RUMY3, CMTM3, AP4S1, RACGAP1, NR1D1, ERN1, RPS23, PRDM10, RSPO4, KIF23, ABCA12, STIL, OR51B4, FAIM, SLCO3A1, TMC6, COL13A1, UBE2C, FAS, SFN, FUS, GEM, RORC, IARS1, NAV2, CR2, CYB5D2, GFY, KMT5A, DGKH, IRS2, SGO2, RAB44, SLC7A8, PRPH, GAS6, CD22, TLE1, HBEGF, TPX2, RHOF, SOWAHB, TNFSF9, PDE2A, NRP1, L3MBTL3, MT1E, CDCP1, GPAT3, DBF4, NEIL1, KRT13, RABEP2, UTP14A, CFAP20DC, ID3, TMEM107, MSTN, NUDT17, ENO2, LAMP3, RNF26, CCDC39, KLHL31, CDCA5, NT5E, KLHDC7B, KLF9, FLYWCH1, WNT9A, ZNF708, ZNF276, C1RL, GAL3ST4, DUSP5, SGO1, CCDC74B, CYP24A1, MLKL, CACNB4, DRP2, CLIC2, HSPA4L, CKAP2, CFAP410, KIF21B, CDKN2B, CCNB2, WDR62, SDC4, ASPM, ACOT11, HYOU1, NR2F1, SRGAP1, TNFRSF10B, CDKN3, NEK2, NCMAP, IQGAP3, STAMBPL1, UBALD2, IKBKE, ARSD, KIF20B, NMI, LIPG, RUMY1, BMP4, QRICH2, MALT1, ABRACL, QKI, KRT15, AVPI1, HS3ST3B1, TXNDC12, IDH3A, YAE1, MICALL1, RNF141, GLIS3, PARPBP, LAMA3, ZNF428, NDRG4, WDR44, CRABP2, MEIS3, APOL2, ACTA2, SELL, MAN1A1, RNF182, WNT4, ALDH1A2, LEPR, DDB2, FOS, CDR2, ABTB2, SMC4, ARHGEF28, WNT7B, ARMH1, ANGPTL4, IL31RA, NRP2, TTBK2, RBBP8NL, ZNF358, SLC12A4, COMMD9, SEMA4B, PHF24, FDXR, CYP4F3, BCAR3, PCMTD2, LONRF3, WARS1, GAS2L3, SAMD13, EML2, F5, EPS8L3, HKDC1, TMEM200B, CA8, MAMDC4, SCG2, SLC16A14, HTR1D, TROAP, SAMD11, EEIG2, PJA1, METTL4, ANLN, GALNT5, BIRC3, IGSF9, ARHGAP30, IL18, SPARC, IL17RE, ARL14EPL, ETS1, BST2, STK40, ITGA6, KLHL35, LAMC1, NDUFC2, SLC12A9, ZNF480, NT5M, BOLA2B, STOX2, TMT1B, MPHOSPH9, CENPA, LFNG, LOXL2, NCAPG2, ZFTA, CENPE, CDCA2, HES1, IFIT2, SERPINE1, FOXD4, BTBD19, TBX2, SLC43A2, B3GNT5, CCDC186, SMAD6, ID4, MTFR2, VWA1, RPL22L1, CRPPA, PRX, ASNS, CIT, AURKB, SH3KBP1, ZBTB10, VARS2, TBC1D31, RRM2B, MFAP2, GAL3ST1, ASPH

Column: 41467_2024_49673_MOESM3_ESM.xlsx-HCT116_OR_vs_untreated_Mock-Symbol
Genes (97): GATA2, ASAP2, BIRC3, F3, SNTB1, PKIB, UNG, GINS2, TUBA1A, B3GALT1, DTL, MALT1, C1QL1, SLC1A3, ASPH, MUC13, PLCB4, KLF9, DCLK1, ITGB8, CRIM1, GFY, TCN1, IFIT1, MAGEB1, SCUBE1, BMP4, GIPR, ARRDC3, FAM3C, CD55, PRKAR1B, HOXA3, ATOH8, TIMP3, CPEB2, LURAP1L, SULT1A2, RUNX1, UHRF1, DRAXIN, CLIP4, CALB2, ABCC2, NT5E, NPW, HEPH, SAMD11, PXDN, TMTC2, ANXA3, TRIM29, COL13A1, GRPR, PIK3R1, PODXL2, CYB5B, MCM5, CAPN6, EPHB6, FAM50B, TM4SF18, PALLD, CSMD3, EDEM1, FSD1, ARL4C, ENC1, CDT1, CDKN2B, CTXN1, SUSD2, ANXA10, SAMD5, SLC5A3, THBS1, ATP1B1, DUSP2, GBP2, HMGN5, SEMA3A, CLIC3, EMP1, MAN1A1, TACSTD2, CEMIP2, GLIS3, BAMBI, GALNT5, DPCD, RFC2, IGFBP3, ANKRD1, OGFRL1, ARRDC4, TK1, MYBL2

Column: 41467_2024_49673_MOESM3_ESM.xlsx-ΔBEND3_IR_-1_vs_sgAAVS1-Symbol
Genes (1661): KLK3, FBXL4, PTTG1, SLC43A1, NAA15, KLRD1, ACTL6A, C12orf75, CLEC2D, CENPU, ZNF558, CCT8, TUBB6, SEMA3B, SMARCD3, THOP1, UPK2, VPS37D, BCL11B, SDHAF1, ZNF181, PDIA4, ALS2CL, IMMT, EMG1, MYRFL, FAM81A, CHRNA9, DMGDH, YPEL5, IFI27L1, SPC24, RANBP1, IPO5, TRAPPC6A, RBBP6, CHI3L1, PKMYT1, PPP2R1A, TSC22D1, HSD3B1, RASSF9, FERMT2, KLF8, TPM3, FANCD2, SELENOI, PIWIL4, MSH4, PCOLCE2, NR2F1, STIP1, GARIN1A, FAM43A, ANKRD1, TSNARE1, ZNF579, CTPS1, CXCL8, ITGA9, MCUB, KLF7, KCNQ5, KIF4A, DISP1, ERICH2, PSMD1, NAALADL2, BUB1B, COL16A1, MYH10, ZNF18, ZNF519, H3C10, SSRP1, CLN6, RGS16, SMS, ASRGL1, PKD1, ZNF488, PSMA7, JPH1, ROBO3, DHX9, ULK2, ZNF624, NUDT21, VSIR, CHN1, ANLN, SUSD4, PAQR6, CD72, SLC3A2, ZFP2, HSD17B7, LCP1, PARP1, CHAC1, GSDMA, HEY1, C17orf113, AP2A1, SFXN2, SNRPA1, EIF5A, IGFL2, CD109, TFDP1, STRIP2, RBM14, BTC, HDDC3, CCDC146, CHRNA1, BICRAL, NHP2, CCDC92, PMPCA, DGKI, FANCI, NPW, FGF18, SLC25A5, GEMIN5, C1QTNF1, MORC2, ALDH1L1, PDE2A, NUDT8, BEST1, PAICS, ZNF467, SLC25A35, SMPD3, POLI, NEK3, SLC16A9, TCEA1, POLD2, SEMA6B, SNRK, PMEPA1, DEPDC1B, PLK1, CCL26, QPCTL, MDH1, HR, ABCA4, MKX, GGCT, TK1, PRIM1, CTXN1, MTFR2, WDR76, CIP2A, WWOX, LSM3, GJA4, TRAF1, FILIP1, BEND3, MISP3, MCOLN3, PSMD3, XRCC2, CCNB2, CACNG4, EBP, IDUA, VCP, SLC16A8, RRM2, SLC1A3, GNE, CACYBP, IL11RA, MDH2, PXYLP1, NCBP1, HBEGF, LMF1, ATP5MC3, SDR42E1, CKS2, ARHGAP40, MAFF, AQP5, MROH7, XRCC6, CPAP, TPI1, MAMLD1, TMCO4, PFKP, YTHDC1, SLC6A13, MCM7, SGPP2, PCLAF, SYNE3, PSMC2, HOXD8, PLCD4, ENO1, GPCPD1, BHLHE41, H2BC21, XYLT1, CA3, SHANK2, ZNF627, ZNF425, CCNB1, NIPAL2, UBE2T, SUPT16H, NT5E, IGSF22, TMEM109, H4C9, GFPT2, RTKN2, UTP20, BCL11A, PSMD12, NLGN3, CENPO, IGFBP4, EPPK1, SACK1E, DUSP6, SOCS1, SLAMF6, PRORP, KLHL29, SFMBT1, EIF1, PCMTD1, ALPP, IL20RA, CDK7, GPI, LYST, DHFR, POLR3K, RANGAP1, MEGF6, DUSP5, ERG, RFC4, JAK3, SIGIRR, FBXW10, POU6F1, MILR1, TMEM143, GGACT, KCNQ1, CR2, IDH2, EDN1, NPHP4, H2AC6, ZFYVE28, TMEM178A, LGR6, LRRC2, TXNIP, PRDM8, JMJD7-PLA2G4B, IPPK, KPNA2, NAV1, ABCB1, GPX3, CASP8AP2, FKBP7, NAV3, GET3, GUCA1B, TMEM154, CXCL1, NCAPD3, OTUD1, OXCT1, PLOD1, RARRES2, DUT, DENND6B, EGFL7, CYP4V2, AHRR, C6orf163, PJVK, TLE2, ZNF577, ZKSCAN4, ATF3, FOXM1, FNBP1, SMC2, SEC24A, TPPP, ARID5A, SKIC2, DNAJB9, ZNF367, HPGD, ZNF596, SNRPF, RBCK1, FIBCD1, LGI4, GPRC5C, MPP2, FH, TLR5, DHRS3, PLS3, BEAN1, H2BC15, SLC27A3, PROM1, SLC29A1, IL20RB, LTBP4, STMN1, TNFSF13B, LSM7, FSIP2, MMP24, PKD1L1, WBP1, ACAA2, HAT1, SASS6, FEN1, FBXO32, SAPCD2, ADAM11, ATAD2, LYRM9, UNC5CL, PTGS2, FAN1, H1-0, HSP90AA1, EEA1, IRS2, ZDHHC4, FGD2, PDHA1, LCA5, NPTXR, OGT, AHCY, EARS2, DDX24, FAM194C, CA2, OAS3, EGR2, MCM4, NCAPD2, ACP3, ZNF396, CYB5D2, EGR1, PRDX1, CBX4, DHCR7, PDE5A, TYMS, XRCC5, HSP90AB1, HNRNPL, DNAAF5, ZNF585A, GMPR, PSMD13, CCR2, SKIL, ADISSP, LPIN1, POU2F2, ZSCAN21, KIF23, SYNPO, LRP8, BTBD16, CDCA5, NNT, TMEM267, TRIM8, HMGB2, AFG3L2, SLC35A1, SAP30, CFAP92, HSD17B6, SLCO2A1, CDC6, ZNF707, POLE2, SPTLC3, RAD54B, TTF2, PORCN, EDAR, ZNF768, LARP6, TIMM21, RAD54L, NPAS2, EXD3, ZNF619, ZNF554, TPM1, CHRD, DPY19L1, TSLIG3B, MIPOL1, CHRM1, CORO2A, AP1M1, MALL, SEMA7A, TSC22D3, FKTN, CNN3, SLC5A9, CLDN5, KCNJ10, CCT6B, CFAP53, SKP2, GAL, ZNF362, EIF5B, SPIRE2, KRT7, AVIL, TCEANC, DTYMK, HAS2, CLYBL, OLFML3, KIF22, WDR90, GUCD1, ARRB1, NDRG3, FGF20, UCHL5, CADM1, DHCR24, CSPG5, CPEB2, ACRBP, PLCH2, DPP3, TTBK2, PRDM6, SLC39A10, PDGFA, PAH, PDIA6, NUP188, TMEM269, PGBD1, ZNF461, DOCK4, GSAP, MAB21L4, TEX29, HDAC10, AHSA1, CSTF2, APAF1, ZNF182, MIA2, WDHD1, NDC80, INPP5J, RAPGEFL1, EPHX2, FDPS, ACOT1, H2BC5, GCNA, ZNF724, SAT1, APOBEC3B, RGS6, MYRF, ARX, BRIP1, KRT81, ITGA1, DNMT1, HAUS2, PLK4, TSPAN13, CDK18, UGT8, PLSCR4, COMMD9, SNRPD1, PDE9A, SPARC, MCMBP, CSE1L, SHMT1, CCND3, GRIK5, WBP11, SPRR2D, FLG, C17orf67, SLC39A8, ABCB8, PRKG2, CXCR6, DEPTOR, HROB, ZNF629, ZNF695, TBL3, SNORC, MMAB, MYCBP, CHST12, UCP2, PRPS1, ABCG2, ELFN1, FCRLA, LRMDA, TIMELESS, OVGP1, TUBE1, SLC67A1, ZMAT1, ZNF141, CMKLR2, CRISPLD2, NME3, ASPHD2, NLRC4, GLA, PLOD2, ADK, CLEC18B, PPM1L, H4C8, SLC31A1, CDC25C, CARF, KCNAB2, GABRR2, POP1, ANXA6, TCTN2, CHRNB4, SLC7A11, N4BP2L2, ZDHHC11, ZMYND15, E2F1, PHLDA1, DPEP1, ACTG1, CENPM, FBXO44, PEAR1, FGFR3, CLSPN, AKR1C1, LEAP2, XRCC4, MLH1, MIS18A, CEBPG, PRSS2, CA11, ADM2, E2F8, SLC25A36, SYNGR3, LRIF1, CAPN1, PKM, EPN3, ETS1, NPDC1, KLHL31, MRNIP, ARSL, LARS2, CFL2, RFC1, ZNF571, HEXD, GPS1, SLC49A3, TK2, TARDBP, L2HGDH, MR1, MARK1, NHERF1, IFI6, STS, MTCH2, PYGB, BARX2, MT-ND6, POLD1, H1-2, PAQR8, CREBRF, PARP3, CCDC77, ANP32E, ZNF114, POLA1, CTSF, ZNF711, TNFRSF19, GDF15, TCP1, IKBIP, RNF223, PITPNM3, VRK1, FAM78B, CLU, ATP2A1, PSMB2, SLC25A20, MICA, RECQL4, FGF21, ARHGAP23, DNAH1, GGT7, ERCC6L, MRAS, FANCF, FCGBP, GJB6, ABLIM3, SLC16A5, CAP1, C1S, PABPC1L, GRIP1, ZNF75D, PPM1N, ONECUT2, ICA1L, SCD, TBCD, CAPN5, TRAIP, TRAP1, CAMK2N1, TUBA1B, DDIAS, TAGLN, TSPOAP1, RPUSD4, ODAM, NUPR1, HOXC6, BBC3, CRYGS, ST14, KLHDC7B, CENPP, TSPAN8, FKBP10, OSBPL6, PROX1, RNF146, S100P, CDNF, COL13A1, ABR, PIGL, TMSB4Y, KCNC3, THOC3, EXO1, DDIT3, SLC8A1, PCSK9, SCML1, SAXO4, CEP78, CLHC1, HNRNPM, LCN12, PLEKHG1, ABCD3, ECT2, MSMO1, TPX2, RPL26, NOMO1, LZTS3, FAS, BICC1, ACAT2, NME1, E2F7, SLC25A40, TPM2, ZW10, CYP24A1, MELK, GTPBP2, GINS2, PRSS1, PSMA4, TMT1A, ABCA12, ANO9, YWHAQ, CSTL1, SERPINE2, GPRIN3, RARS1, ERI1, MCM8, PRKCG, MVK, RTN4RL2, PARPBP, GINS4, MST1, AHNAK2, MCM6, CALCA, TRIM13, ALKBH2, GLDC, ZWINT, ILF2, MKI67, CCT4, CLPB, ANKRD24, ATP5MC1, SKA2, FOXC1, SERPINB8, ZNF19, SHLD1, CDKN2B, IGIP, TMTC2, GCN1, VLDLR, USP2, NONO, POU2AF3, ASPRV1, NDUFAB1, ADGRA2, ZNF496, DLL4, LRRC37A3, SLC16A10, FARP2, TRAF2, CBY2, NUP160, ZNF846, FKBP5, ING4, XDH, TMEM139, TP73, PASK, C1orf105, CCDC9B, KIF20A, SNX8, SUN2, PTMA, NKAIN2, HSPA8, SLIT1, PBK, CASP5, CD177, KIF2C, PGM2, CBX1, SLC6A9, TRPM5, MUC12, MPP1, TSKU, CACNA2D1, VIL1, PNPLA1, LRRC75A, ATP6V0D1, C22orf23, TECTA, TMEM150A, CCNE1, KATNAL1, GMPPB, SNRNP25, SULT2B1, TIMP4, LRRN4, FANCA, FNDC11, TPRKB, MIDN, INTS1, AURKA, INCENP, WNT4, PNPLA7, PRKDC, CCPG1, ZXDB, PANK4, TXNDC16, MCM3, ASF1B, CDKN3, MCM10, EIF2B3, HRCT1, SIGLEC6, CDC7, RUVBL2, UNG, CALCOCO1, EFEMP2, SAMD11, IMPACT, C10orf143, LYPD6B, GAMT, NPHP3, TFF1, SPOCK2, HAUS1, GPATCH11, SQLE, COPS3, TMEM216, RTN4, MRI1, SPDL1, HPRT1, CCT2, DNA2, PCNA, PGAM5, RECQL, CLTC, EMP2, ZNF860, ATF5, ABCC3, ACOT7, POLE, SHC2, ACE, KCTD6, ACLY, BMF, PPP1R15A, WDR72, PRKN, EFCC1, LRRC26, ZDHHC12, TMEM170B, LGALS4, SMC4, POMP, LPCAT1, RHOU, GEN1, ATP6V1H, ITPKA, NUP107, UBAP2L, IPO11, TTK, TNC, BARD1, ENTPD3, SLC24A1, B4GALNT3, PPFIA3, CYP27A1, ESPL1, PEX12, ANGPTL4, FAXC, FRAT1, LRRCC1, NFE2L1, ANK2, FTL, SEC31B, SPTAN1, HELLS, SMOX, PRKACA, PDE3B, IGFBP3, MFAP3L, HOXB8, CENPW, TRPC1, RRM1, GALK1, RAD18, PRELID1, CCDC34, PGK1, SDHA, CCDC122, TMPRSS4, FKBP4, MAP1LC3B, MNX1, SNRPD3, RASSF8, IFT25, ZNF48, EIF2S1, ABCG1, C2CD4C, BCDIN3D, MMS22L, TRIP13, NPEPL1, NT5DC2, SULT1C2, GART, SORCS3, RCC1, AMDHD2, ZGRF1, SORBS2, KCTD15, VCL, MPC2, HOXD9, CFAP157, HSPBP1, NCR3LG1, URB2, TOMM40, CYP1B1, NUP35, GADD45A, DLG4, CAPN8, STAC3, APLP1, PDE10A, PPP1R3F, BRI3BP, COL5A2, NOLC1, PDSS1, DPF1, CFAP70, ARHGEF40, ZNF385C, RAD51AP1, ZSCAN26, L3MBTL3, AP1S3, ARMH1, GMNN, ESRP1, TOP2A, GAREM1, RAD51C, SCART1, UNC5B, NOXA1, ALDH4A1, MSS51, LRRC27, CDT1, ADRA2C, BUB1, SDSL, ULBP1, KHDRBS1, PKD1L2, TEDC2, R3HDM2, CDCA7L, NOC2L, CALD1, BDKRB1, LIME1, NECAB2, RPS6KA6, CCNL2, ZNF616, TRABD2B, DLAT, TAF5, CEBPB, CCDC80, NUDC, ZNF532, PRR11, GADD45G, DBN1, HMGCS1, ATG4A, CENPI, CYRIA, PRRT4, H2AC25, ACOT2, VPS28, CPQ, FCMR, SHANK1, XRN2, RNASEH1, LAMP1, BCL2L15, INSIG1, MAPRE1, REXO5, CHCHD3, SHANK3, ZNF785, BACH1, TNS1, PRLR, COLGALT1, EIF4EBP2, LDLRAD4, EFNB1, CTSA, CDC20, CENPH, PBX2, CLUH, AP1B1, TMEM97, MYBL2, BRCA2, SLC25A27, BANK1, HHAT, ANKRA2, ZNF16, CACNG6, FRS3, TBX19, METTL27, ZBTB7C, RNF157, BHLHA15, CBX5, CSRNP2, ARL14EP, LRRC45, HSPA4L, SLC5A3, ADPRM, ACTB, PEX3, TNFRSF10B, ACSM3, VTCN1, HCN2, ALYREF, NCAPH, DEXI, ILDR2, LMNB1, PCED1B, SRSF1, MUC13, LYPD6, NEIL1, CFL1, RPA2, PFN1, IGFN1, CTH, SAMHD1, GOLT1A, LGR5, PRIM2, SDR39U1, COMMD4, ABCA3, ARHGEF2, GFPT1, TG, ORC6, CENPN, POLA2, NUDT6, FIRRM, FDFT1, NPAS1, PUM3, GSDMB, GSDMD, CBX3, ME3, PRR5L, LMCD1, CCDC3, CDC45, HSPH1, SERTAD1, GMDS, VEGFA, PGD, CHEK1, SLC26A4, ADAMTS13, APCDD1, KANK4, MLXIPL, N4BP2L1, OPLAH, MVD, FBXO6, GOLPH3L, MTHFD1, KNTC1, SNRPA, NMU, FOXP1, RIT1, TMOD2, EGR3, ZNF443, SLF1, PSMB7, UHRF1, PPP1R14C, HAVCR2, ZWILCH, GAS7, CDC25A, THBS3, FOXH1, MSLN, MYH3, CHST3, PRADC1, MAP2K6, HSPA13, ZNF333, EDC4, FAM111B, KNSTRN, NCAPG2, ERO1B, DSC2, SYTL1, CD8A, CYRIB, MRC2, GTSE1, CBLN3, NPC2, QRICH2, ZNF843, DYNC2I2, ZNF442, KLF2, FASN, GPA33, EAF2, MCM5, ATP2C2, SH3PXD2A, SLC46A3, ZNF862, DLGAP5, FBXO10, HMMR, KIF11, KRCC1, AGFG2, NSF, USP9Y, PSMD14, ACAT1, UTP4, VASH2, TTLL1, TOPBP1, ZNF420, ATP5F1B, FUBP1, NUP37, DSN1, ARRDC4, RBL1, MTBP, CDCA7, DYNLL1, LAMP3, PIMREG, DTL, ATOX1, PRR9, SLC7A2, ZNF585B, PRPS2, PA2G4, TFRC, GADD45B, NCK1, GDF11, ARC, ZNF84, RFC3, USP37, PLCB1, WSCD1, GALNT18, GPT, TTLL12, DBI, ITPK1, H3C6, ACCS, ZNF397, CD101, BCL2L12, NFATC4, RORC, RPL10, LTB4R, ZNF143, TUFM, CCDC167, NDUFS1, CEBPA, RHBDD1, FOXQ1, CASS4, SLC22A15, LRRN2, LSM6, PRKAR2B, AMY2B, PHYHD1, MRPL13, PNPLA3, PSMG1, RND3, MIOX, PSMC1, ARHGAP33, DCTPP1, ALPK1, ZNF703, CES3, KIT, WDR62, MRPS22, KANK2, ZC3H6, HPX, H2BC12, PARD3B, GATA3, TAGLN2, NPTX2, DEGS2, CCP110, HERC5, DDIT4, CDK1, CTSC, CCDC149, NIBAN1, CYP2R1, CERCAM, ZNF341, MZT1, KIF17, SLC29A3, LRATD2, SIPA1L2, WFIKKN1, HSPD1, NETO2, HES2, LBX2, CEACAM5, NUDCD1, HMGB1, STK32A, RGS11, ITPR2, DOK7, HDGFL2, SUV39H1, KIF20B, SYT17, GOLGA8A, SHCBP1, ESCO2, ZSCAN30, CCT5, FAM110C, SEC24D, GMPS, TMEM236, RAB5C, SLC30A1, CPA4, SLC44A5, DDX54, CCNA2, MCM2, MYO1B, PLAT, RBM12B, LAP3, PARP6, SMIM19, ETV5, CORO2B, SIAH1, IRF2BP2, CHAF1A, ABTB1, FANCM, BLTP2, PMFBP1, TPGS2, BZW2, COLGALT2, ANKRD2, LRP12, ZMYM5, CCDC28B, GTF2IRD2B, HNRNPAB, LHB, CLDN2, ATAD3A, PCYT2, RCBTB2, CENPX, FANCB, MEIS3, KDM1A, AKAP12, CALM3, AURKB, CHAC2, ANTXR2, LAS1L, KLHL24, GINS1, HRNR, FUT3, ERN1, ZNF566, MAD2L1, EEF1A2, GRB10, ILDR1, PSMD2, HGSNAT, PGAM1, TENT5B, SAMD3, DARS2, SERPINE1, MAPK8IP3, PHYKPL, ZNF718, HMGB3, HNRNPLL, CDK2, DAPK2, DSCC1, ACACA, MSH2, BIRC5, COL4A1, JMY, LAG3, TNNT2, CETN2, NLRP1, ZNF605, CYC1, DCST2, MAT2A, ARHGAP4, GAS1, PPIH, EVA1A, POLR3G, EFHD1, NOS3, PEBP1, MAP1LC3A, KRT15, EMID1, KRT71, TRPS1, RINL, PTDSS1, ANKK1, LURAP1L, RTTN, SLC12A2, FAM167A, KCNH8, COXFA4L2, ZDHHC11B, TMEM160, NANS, GATB, BAX, ANKRD22, PHLDA3, CEACAM19, SPATA12, CAPS, ESYT3, TIPARP, OSR1, BEND6, MYB, DORIP1, CDKN2C, LDHA, SCFD2, LCN2, NEIL3, E2F2, C12orf42, GLDN, GRIN2D, HNRNPA3, BTG1, NRGN, HS3ST3B1, SLC25A13, SALL4, LIG1, STEAP2, FANCG, IL33, UPK3A, RPA1, PDK3, TRIM66, CS, C1GALT1C1, ASPDH, DDB1, SLC22A3, PRDM5, KLHL4, NPHS1, NUP155, NFIL3, PDAP1, SMC1A, TEX14, IMPDH2, MID1IP1, ZKSCAN8, MIPEP, RILPL1, LSM4, SNRNP200, SPTSSB, ATAD5, RGS5, IL1R2, KPNB1, ZNF383, SEMA5A, HNRNPD, RMI2, ZNF419, PHF19, RFC2, ZSCAN29, USP5, HAPLN3, OIP5, CCT6A, C4orf46, TUBA4A, SF3B3, NASP, SCNN1D, TGIF1, NRBP2, NCKAP5L, KNDC1, ZNF449, CREB3L1, IL1RN, RFX2, SCIN, TNFRSF11A, ADSS1, GSTM2, AIFM1, PLEKHH2, EBNA1BP2, DMD, HAUS8, TCEA2, COL7A1, SSPN, PPP2R5B, HSPE1, ERG28, EPOR, MAP4K1, IER2, PGGHG, KRT13, RFWD3, PHGR1, RASSF6, FAM131C, SLC25A1, PLIN1, AFAP1L2, IFIT1, CENPQ, H1-10, SLC25A19, SLC16A14, IER5L, INPP5B, C1orf56, DDX11, RACGAP1, IDI1, CEBPD, IDH3B, PCSK7, SLC25A10, ERRFI1, HFE, PTGES3, NSDHL, EZH2, ADGRB2, KRTCAP3, NDUFB3, CEP55, TNNC1, NHSL1, SMN1, GALNT5, GPN3, RNF144B, PLB1, TOGARAM2, PRPH, RFX3, CHML, SPSB1, CTSV, LTK, RFC5, TPTE2, DIAPH3, ORC1, BTBD3, LRRC1, TICRR, CHTF18, ARRDC3, SERTAD4, EIF5AL1, SNRPB, NCAPG, LMNB2, SLC2A10, UQCR11, IDNK, RB1, CXCL2, TCOF1, CCNE2, CCDC138, CHAF1B, LRRC20, AASDH, LIPG, SLC4A3, HDHD3, TBX1, DUSP4, PSD, ZSCAN12, SRRT, UQCRC1, TUBA1C, NUP93, DDX46, CORO1A, CDCA3, CMAS, SLC16A4, HMGCR, NUF2, TNNT1, PPIA, APEH, NAPSA, KNL1, ACSS2, TONSL, FAM216A, HCFC1, NPNT, MMD, INTS6L, ATP6V1A, ZSCAN16, NOL4L, SLC34A2, RPA3, SKA3, ABAT, HNRNPR, MAP3K7CL, KHK
